Paper: PMC1993884
Source: Rummagene, which extracts columns of genes from supplementary tables. Genes are given as human symbols even where the study used another organism, and not in the table's order.

Column: ahc-40-123.nxml--Keratin
Caption: stained immunohistochemically with the 16 kinds of anti-keratin monoclonal antibodies shown in Table 1, K**2**  Keratins expressed in the four kinds of secretory cellsK2eK3K4K5K6K7K8K10K13K14K16K17K18K19*1K20
Genes (12): KRT14, KRT17, KRT4, KRT2, KRT16, KRT19, KRT3, KRT18, KRT20, KRT5, KRT10, KRT7
